Paper: PMC8381198
Source: Rummagene, which extracts columns of genes from supplementary tables. Genes are given as human symbols even where the study used another organism, and not in the table's order.

Column: DataSheet_2.xlsx-S3-NAME
Caption: Click here for additional data file
Genes (425): ABCG8 ACKR3 ACSBG1 ADAM22 ADAMTS12 ADAMTS20 ADAMTS7 ADAMTSL2 ADARB1 ADD2 ADM ADRA1B ADRA1D AEBP1 AFF3 AKAP12 AMPH ANKRD20A1 ANKRD36C ANO9 AP1B1 AP2M1 APBB2 ARFGEF1 ARHGAP21 ARHGAP39 ARHGAP4 ARHGEF11 ARHGEF12 ARHGEF16 ARHGEF25 ARID1A ARID1B ARMC3 ARPP21 ASAH2 ASB18 ASCL5 ASXL2 ATXN2 BAG6 BARD1 BBOX1 BCAS3 BIRC6 BNC2 BRWD3 BSN BTBD8 BTNL2 BZW2 C18orf54 C1QTNF2 C1QTNF4 C20orf203 C2orf78 C5AR1 C6orf136 C9orf40 CACNB2 CADM1 CAPN6 CASP10 CBFA2T3 CC2D2A CCDC174 CCDC6 CCND1 CCT4 CD109 CD1B CD22 CD58 CDH11 CDH16 CDH4 CDH8 CDH9 CDYL CEP164 CFAP46 CFAP47 CHD5 CHIT1 CHRNB1 CHTOP CILK1 CIMIP2B CIMIP6 CIT CLEC2D CLPTM1 CLTC CLVS1 CNGB1 CNNM2 CNOT3 CNTNAP4 COL11A2 COL18A1 COL4A1 COL4A2 COL9A3 COMMD9 COPB1 COPB2 CRKL CSMD2 CWC22 CYP2D6 DCAF15 DCC DCSTAMP DDC DDTL DDX24 DDX25 DGKB DGKD DHX34 DMD DNAH3 DNAJC12 DNAL1 DNHD1 DNMT3B DOCK4 DOCK9 DPPA4 DPY30 DSP DST DUT DZANK1 DZIP3 ECEL1 EIF4E ELAPOR2 ELOA EML2 EOLA2 EPS8 F5 FAM186A FAM194C FBXL14 FGD1 FGF1 FGFR1 FOXD4L3 FOXM1 FREM2 FYTTD1 GABRE GAPVD1 GCLC GNE GPI GPR137 GPR141 GRAMD4 H4C16 HERC1 HERC2 HIC2 HNRNPH1 HOXB1 HOXB2 HPS5 HRG HYLS1 IGSF3 IL6R IMPA1 INCENP INO80C INPP5A ITPR2 KCNH4 KCTD3 KIF14 KLF13 KLF5 KLHDC10 KLHL2 KMT2D KRAS KRT86 KRTAP10-6 LAMA3 LINGO1 LMOD2 LRIG2 LRRC24 LRRC47 LTBR MAD1L1 MAL2 MAP1B MAP1S MAP4K1 MAP7 MAZ MBIP MEAF6 MED12L MED13L MED15 MLEC MN1 MRPS30 MRPS35 MTHFSD MTMR10 MTMR4 MUC17 MUC19 MUC22 MUC4 MUC5B MXRA5 MYB MYH11 MYO1G MYO3A MYOF N4BP1 NALF1 NASP NAV2 NBPF10 NBPF12 NCKAP5L NDUFAF6 NDUFB2 NEMF NEURL1 NLRP14 NLRP6 NOTCH1 NPEPPS NPIPB11 NPRL3 NSUN6 NT5C2 NTAQ1 NUDT7 NUP210L NYNRIN OCA2 ODAD3 OGDH OR10K1 OTUD7A OXSR1 P4HB PABPC4 PABPC5 PACS1 PALB2 PAMR1 PAPOLG PARP6 PBX1 PCBP1 PCDH18 PCDHA5 PDHX PFDN5 PGAM2 PGAP4 PHLDB2 PKNOX2 PLB1 PLCB2 PLCD4 PLPP2 PNMA8B PODN POTEE POTEG PPIA PPP1R12B PRIM1 PRKAG3 PROKR2 PRTG PRUNE2 PTEN PTP4A3 PTPRG PTPRN PTPRT PXDNL RAD54B RAP1GAP2 RAPGEF3 RBM10 RBM22 RBM23 RBM6 RDX REG3A RGPD4 RGS12 RGS14 RGS21 RHBDD3 RIPK4 RNF20 RNF44 ROR1 RP1L1 RPGRIP1L RPH3A RPL34 RRM1 RTEL1 RTL4 RTP2 RUNX1T1 RYR2 SAMHD1 SBF1 SCARF2 SCN9A SEC24D SEMA6D SERINC3 SF3B1 SFTPC SH2D4B SH3PXD2B SHANK3 SIGLEC11 SLC19A1 SLC26A9 SLC38A11 SLC39A13 SLC6A8 SLC9C2 SLCO1A2 SLF1 SMAD3 SMAD4 SMARCA4 SMN1 SON SORBS1 SOX3 SPARCL1 SPDYA SPDYE5 SPEG SPG11 SPO11 SPOCK1 SRCIN1 SRRM1 STAT2 STK11 STOML1 STON2 STRN SUPT6H SURF4 SV2C SYNE2 TBKBP1 TCAF1 TCEAL3 TEX13C TEX55 THEMIS TIGD5 TMEM234 TNC TNIK TNK2 TNKS TP53 TRAPPC10 TRIM34 TRPS1 TTC28 TTLL5 TTN TTYH2 U2AF2 UBE2A UNC93A USP15 USP17L7 USP9X VBP1 VCX3B VPS13B VPS26A VRTN VWA7 VWA8 WASF3 WDFY4 WDR49 WDR59 XPC XXYLT1 ZAN ZBTB38 ZBTB48 ZBTB7C ZEB1 ZFP62 ZNF107 ZNF280A ZNF33A ZNF354A ZNF37A ZNF430 ZNF442 ZNF618 ZNF628 ZNF71 ZNF81 ZNF837

Column: DataSheet_6.xlsx-Synonymous_mutations-NAME
Caption: Click here for additional data file
Genes (1832): AARS1 ABCA1 ABCA12 ABCA13 ABCA3 ABCA8 ABCC2 ABCC3 ABCC4 ABCC8 ABCG8 ABHD12 ABHD17A ABHD17C ABHD8 ABI3BP ACACB ACAN ACER3 ACIN1 ACKR3 ACOT11 ACOT9 ACOXL ACR ACSBG1 ACSF3 ACSS1 ACTR3C ADAM22 ADAMTS12 ADAMTS16 ADAMTS20 ADAMTS3 ADAMTS7 ADAMTSL1 ADAMTSL2 ADAP1 ADARB1 ADCY2 ADCY3 ADCYAP1 ADD2 ADGRD1 ADGRL1 ADM ADRA1B ADRA1D AEBP1 AFDN AFF3 AGAP2 AGBL4 AGPAT5 AGTPBP1 AHNAK AHRR AHSA1 AIRE AK2 AKAP12 AKAP6 AKAP7 AKIRIN1 AKR1B15 AKR1C2 ALDH1A2 ALDH1L1 ALG9 ALKBH6 ALMS1 ALPK1 ALX3 AMPD3 AMPH AMT ANAPC1 ANGPT1 ANK1 ANK3 ANKAR ANKRD20A1 ANKRD36 ANKRD36C ANKRD45 ANKRD62 ANKRD9 ANKS3 ANO3 ANO9 ANP32A ANXA10 AP1B1 AP2M1 AP5Z1 APBB2 APOBEC1 APOBEC3H APTX AREL1 ARFGAP1 ARFGEF1 ARFGEF2 ARHGAP15 ARHGAP21 ARHGAP25 ARHGAP27 ARHGAP29 ARHGAP32 ARHGAP39 ARHGAP4 ARHGEF10L ARHGEF11 ARHGEF12 ARHGEF16 ARHGEF17 ARHGEF25 ARID1A ARID1B ARID3A ARK2C ARMC3 ARMC6 ARMH3 ARNT ARPC2 ARPP21 ART5 ASAH2 ASB18 ASB2 ASCC1 ASCL5 ASPHD2 ASXL2 ATAD2B ATAD3B ATCAY ATF7 ATG10 ATOH8 ATP10A ATP11C ATP2C1 ATP4B ATP5F1B ATP7A ATPAF2 ATRX ATXN2 AURKC AVP B4GALNT4 BAG6 BAP1 BARD1 BATF2 BBOF1 BBOX1 BCAS3 BCKDHA BCL2L14 BCL6B BCLAF1 BDH1 BEX3 BIN2 BIRC6 BNC2 BNIP2 BOLA3 BRAF BRCC3 BRD4 BRSK2 BRWD1 BRWD3 BSN BTBD8 BTNL2 BUB1 BZW2 C10orf105 C11orf71 C17orf67 C18orf54 C1QC C1QTNF2 C1QTNF4 C1RL C20orf203 C2orf78 C4BPA C4orf51 C5AR1 C6orf136 C7orf25 C8orf88 C9orf40 C9orf78 CA5B CACNA1B CACNA1D CACNA1E CACNA2D1 CACNB2 CACNG2 CACNG3 CACNG6 CADM1 CALCOCO1 CALCOCO2 CAMK2B CAMSAP1 CANX CAPN14 CAPN6 CAPN9 CARNS1 CASP10 CASP5 CATSPERD CATSPERE CATSPERT CBFA2T3 CBR4 CBS CC2D1A CC2D2A CCAR2 CCDC116 CCDC12 CCDC144A CCDC146 CCDC171 CCDC174 CCDC175 CCDC178 CCDC38 CCDC40 CCDC6 CCDC66 CCDC88C CCNB2 CCNC CCND1 CCNT1 CCR7 CCR8 CCT4 CD109 CD180 CD1B CD22 CD2BP2 CD300E CD44 CD58 CD86 CD99L2 CDC42BPG CDH11 CDH16 CDH2 CDH4 CDH8 CDH9 CDHR4 CDK11B CDK16 CDK20 CDK5RAP2 CDKN3 CDYL CEBPE CECR2 CELA1 CELA3A CELSR3 CEP128 CEP164 CEP57 CERCAM CERKL CFAP157 CFAP210 CFAP263 CFAP410 CFAP46 CFAP47 CFAP54 CFAP61 CFAP65 CFAP99 CHADL CHCHD10 CHD2 CHD3 CHD4 CHD5 CHGA CHIT1 CHRD CHRNA4 CHRNB1 CHST15 CHTOP CIB4 CIBAR1 CIITA CILK1 CIMIP2B CIMIP5 CIMIP6 CIRSR CIT CLCN4 CLCN5 CLCNKB CLEC10A CLEC2D CLIC6 CLIP1 CLPTM1 CLSPN CLTC CLTCL1 CLUH CLVS1 CMIP CMPK1 CNBD2 CNGB1 CNNM2 CNOT3 CNTN4 CNTN5 CNTNAP1 CNTNAP2 CNTNAP3 CNTNAP4 COASY COG6 COL11A2 COL12A1 COL17A1 COL18A1 COL22A1 COL4A1 COL4A2 COL5A1 COL6A2 COL6A5 COL7A1 COL9A3 COMMD9 COP1 COPB1 COPB2 COPRS COPS7A CORO1C COX7A2 COXFA4L2 CPEB1 CPLANE1 CPN1 CPSF1 CPSF3 CPT1A CPT1C CR1 CRABP1 CRAMP1 CRB1 CREB5 CREBBP CRISPLD2 CRKL CRTC1 CRYBG2 CRYZL1 CS CSAD CSF2RB CSMD1 CSMD2 CSNK1G2 CSPP1 CTBP2 CTSS CTTN CTTNBP2NL CUBN CUL3 CWC22 CWF19L1 CYFIP2 CYLD CYP11A1 CYP2B6 CYP2D6 CYP2D7 CYP2W1 CYP4F22 CYP4F8 CYREN DBR1 DBT DCAF15 DCAF4 DCAF8 DCC DCSTAMP DCTN1 DDC DDTL DDX11 DDX17 DDX24 DDX25 DDX31 DDX43 DDX54 DDX6 DEAF1 DEFB129 DENND4A DENND5B DEPDC1B DGKA DGKB DGKD DGKQ DHX30 DHX34 DHX40 DHX57 DHX9 DIO1 DIP2B DIP2C DIRAS1 DIXDC1 DKK1 DLC1 DLGAP2 DLGAP3 DLL3 DLX1 DMD DMPK DMRT3 DMTN DMWD DNA2 DNAAF11 DNAAF5 DNAH1 DNAH10 DNAH14 DNAH17 DNAH2 DNAH3 DNAH6 DNAH8 DNAJA1 DNAJB11 DNAJC12 DNAL1 DNASE2 DNHD1 DNM1L DNM3 DNMT1 DNMT3B DOCK11 DOCK3 DOCK4 DOCK9 DOT1L DPP6 DPPA2 DPPA4 DPY19L3 DPY30 DSCC1 DSP DST DUOX2 DUS4L DUSP15 DUSP19 DUSP29 DUT DVL1 DYNC1I1 DYNC1LI2 DYNLT3 DYRK1B DYSF DYTN DZANK1 DZIP3 E2F7 EAPP EBF2 EBF4 ECEL1 ECSIT EDA EFHC1 EFL1 EHMT1 EIF2AK4 EIF2B3 EIF3F EIF3L EIF4E EIF5B ELAPOR2 ELN ELOA ELP3 EMILIN2 EML2 EML6 ENAM ENDOV ENOSF1 ENPP2 ENPP3 EOLA2 EP400 EPHX1 EPRS1 EPS8 ERBB3 ERCC2 ERCC3 ERICH3 ERMARD ERN1 ERN2 ERVFRD-1 ETFBKMT ETV1 ETV7 EVC EVC2 EYA3 F11R F5 F7 FAM117A FAM131A FAM149B1 FAM186A FAM194C FAM199X FAM227A FAM53A FAM76A FANCI FANCM FASTKD1 FAT4 FBH1 FBN2 FBN3 FBRSL1 FBXL14 FBXL8 FBXO22 FBXO41 FBXO7 FBXW10 FCER2 FCHO1 FDXACB1 FDXR FERMT1 FERMT2 FFAR1 FGD1 FGD6 FGF1 FGF8 FGFR1 FKBP15 FLG2 FLI1 FLOT1 FMN2 FNBP1 FOXA2 FOXB2 FOXC1 FOXD4 FOXD4L3 FOXM1 FRAS1 FRAT2 FREM1 FREM2 FRRS1 FRRS1L FXR1 FXYD3 FXYD6-FXYD2 FYTTD1 FZD6 G2E3 G3BP1 GABRA5 GABRE GAL3ST1 GALC GALM GALNT2 GALNT6 GALNTL6 GAPVD1 GARIN5B GCLC GCNA GCNT1 GDF15 GEMIN2 GGN GIGYF1 GIGYF2 GIMAP7 GJB3 GJD4 GLB1 GLDC GLS GMEB1 GMPS GNAI2 GNE GNL3L GOLGA2 GOLGA8K GOLGA8S GPATCH11 GPC3 GPI GPN1 GPN3 GPR108 GPR137 GPR141 GPR143 GPR88 GPRASP2 GPT GRAMD4 GREB1 GRIA2 GRID2IP GRIFIN GRIK1 GRIP1 GRM7 GRTP1 GSDME GSN GSTCD GSTM2 GSX2 GTF2H3 GTF2IRD2 GYPA GYPE GYS1 H3-5 H4C16 HAUS6 HCAR3 HDAC8 HDAC9 HDIP1 HDLBP HEATR1 HEATR4 HEATR5B HECW1 HERC1 HERC2 HES3 HGFAC HHLA2 HIC2 HLA-C HLA-DQA1 HMCN1 HMCN2 HMGA2 HMOX1 HNRNPH1 HOXB1 HOXB2 HOXC12 HP HPGDS HPS5 HPSE HRC HRG HS6ST1 HSD11B1L HSD17B4 HSF1 HSPB7 HSPBAP1 HSPG2 HTATIP2 HTN3 HTR1E HTR3D HTT HYAL4 HYLS1 IARS1 ICA1 IDH3B IDO2 IFT22 IFT74 IFT88 IGDCC4 IGF1 IGSF3 IGSF9B IKBIP IKBKE IL17RC IL1R2 IL36A IL6R IL6ST ILKAP IMPA1 IMPDH1 INAVA INCA1 INCENP INO80C INPP5A INSIG2 INTS7 IQGAP3 IQUB IRF2BP1 IRF9 ISOC1 ITGA2B ITGAE ITIH2 ITIH5 ITPR1 ITPR2 ITPRID2 JADE3 KALRN KANK2 KATNIP KAZN KCNC3 KCNH3 KCNH4 KCNH6 KCNJ5 KCNK13 KCNK2 KCNN1 KCNU1 KCTD3 KDM1A KDM2B KDM4A KDM4C KDM5C KHDRBS3 KIAA0825 KIAA1217 KIF13A KIF14 KIF15 KIF16B KIF1C KIF21B KIF23 KIR2DL3 KIRREL3 KISS1R KLB KLC3 KLF13 KLF5 KLF7 KLHDC10 KLHDC4 KLHL2 KMT2A KMT2C KMT2D KNSTRN KRABD5 KRAS KRT75 KRT86 KRTAP1-5 KRTAP10-11 KRTAP10-6 KRTAP10-7 KRTAP24-1 KRTAP4-4 KRTAP4-6 KRTAP5-3 KRTAP8-1 KYAT1 KYNU L2HGDH L3MBTL3 LAIR1 LAMA2 LAMA3 LAMB1 LANCL3 LARS1 LAT2 LBH LCOR LCTL LDLR LEFTY1 LGALS3BP LGMN LGR4 LHPP LIG1 LIME1 LINGO1 LIPT1 LMO7 LMOD2 LMX1A LNPEP LONP1 LOXHD1 LPA LPAR6 LRIF1 LRIG2 LRP3 LRP5 LRPPRC LRRC1 LRRC24 LRRC40 LRRC47 LRRC52 LRRC69 LSM10 LSM11 LTA4H LTBR LUC7L3 LYPD3 LYPLA2 LYSMD2 MACROH2A2 MAD1L1 MAGEB10 MAGEB6B MAGI1 MAGI3 MAGOH MAL MAL2 MAMLD1 MAN1B1 MAN2B1 MANEAL MAP1B MAP1S MAP2K1 MAP3K12 MAP4K1 MAP4K5 MAP7 MAPK9 MAPT MARK2 MATCAP1 MATN4 MATR3 MAZ MBD6 MBIP MCCC2 MCM9 MCUB MDC1 MEAF6 MECOM MED12L MED13L MED15 MED18 MED27 MEF2C MEGF8 MEIS1 MEIS2 METTL16 METTL2A METTL8 MFAP5 MFGE8 MFN1 MGAM MGAT3 MGST3 MICAL1 MICAL3 MICALL1 MIOX MLEC MLLT3 MLXIPL MMP23B MMP8 MN1 MPDZ MPRIP MRE11 MREG MROH5 MRPL45 MRPS18C MRPS30 MRPS35 MRPS7 MRS2 MSN MTA1 MTCL2 MTG1 MTHFD1L MTHFSD MTMR10 MTMR4 MTNR1A MTURN MUC16 MUC17 MUC19 MUC22 MUC3A MUC4 MUC5B MVD MVP MXI1 MXRA5 MYB MYBL1 MYBL2 MYEOV MYH11 MYH3 MYH6 MYH7 MYL2 MYNN MYO18B MYO1C MYO1E MYO1G MYO3A MYOF MYORG MYSM1 N4BP1 NACAD NAE1 NALF1 NANOGNB NASP NAV2 NBEAL1 NBPF10 NBPF12 NBPF9 NCKAP5L NCR1 NDOR1 NDRG1 NDRG2 NDRG4 NDUFA10 NDUFA5 NDUFAF6 NDUFB2 NDUFS3 NDUFV3 NEB NEK4 NEK7 NEMF NEU4 NEURL1 NF1 NFAM1 NFASC NFIC NFS1 NHERF2 NHSL1 NKD1 NKIRAS1 NKPD1 NKX2-6 NLRP14 NLRP6 NMT2 NOP14 NOSTRIN NOTCH1 NOTCH4 NPAS1 NPEPPS NPIPB11 NPIPB12 NPM1 NPM3 NPR3 NPRL3 NPTXR NR3C2 NRDC NRK NSD1 NSD2 NSUN6 NT5C2 NTAQ1 NTRK2 NUDT7 NUP210L NUP54 NUP98 NUTM2E NXN NYNRIN NYX OCA2 OCLN ODAD3 ODAD4 ODF2 OGDH OGFR OGG1 OLIG3 ONECUT2 OPA1 OPALIN OR10K1 OR11H12 OR11H2 OR2T3 OR5H1 OR6C76 OR6K2 OR7D2 ORC1 OSBP2 OSBPL5 OTOA OTUD7A OXSR1 P2RY1 P3H4 P4HB PAAF1 PABPC4 PABPC4L PABPC5 PACS1 PADI6 PAK1 PAK3 PAK5 PALB2 PAMR1 PANX1 PAPOLG PARG PARP6 PAX3 PBX1 PC PCBP1 PCBP2 PCDH15 PCDH18 PCDH7 PCDHA12 PCDHA5 PCDHB2 PCDHB4 PCLO PCMTD1 PCNA PCNX2 PCNX3 PCSK9 PCYT1A PDCD7 PDCL2 PDE4A PDE4C PDE6G PDE7B PDE9A PDGFRB PDHA1 PDHX PDLIM2 PDLIM5 PDPR PDS5B PDXK PDZD9 PDZRN3 PEAK3 PEAR1 PET100 PEX7 PFAS PFDN5 PFKM PGAM2 PGAP4 PGM5 PHACTR1 PHACTR4 PHEX PHKA1 PHLDB2 PHLDB3 PHLPP2 PHYH PIEZO1 PIGQ PIP PIPOX PITRM1 PIWIL2 PIWIL4 PKD2L2 PKNOX2 PKP3 PLA2G15 PLA2G2C PLA2G4A PLA2G6 PLAU PLB1 PLBD2 PLCB1 PLCB2 PLCD4 PLCE1 PLD2 PLEKHA6 PLEKHG5 PLEKHN1 PLIN2 PLIN3 PLIN4 PLPP2 PLSCR1 PLXNA3 PLXNB2 PNLIPRP3 PNMA8B PNP PNPLA6 PODN POFUT2 POLB POLDIP2 POLDIP3 POLE4 POLG POLK POLQ POLR1B POLR2E POLR3H POM121C POSTN POTEC POTED POTEE POTEF POTEG POTEH PPAT PPEF2 PPFIA3 PPIA PPP1R12B PPP1R16B PPP1R1A PPP1R2C PPP1R3B PPP2R1A PPP2R2C PPP6R2 PPRC1 PPT2 PRAP1 PRG3 PRICKLE3 PRIM1 PRKAG3 PRKCZ PRKDC PROKR2 PRPF3 PRPS1L1 PRRC2B PRSS22 PRSS35 PRSS36 PRSS53 PRTG PRUNE2 PSEN1 PSMA1 PSMA5 PSMC5 PSME4 PSORS1C1 PTCH1 PTCHD4 PTEN PTGER3 PTK2 PTP4A3 PTPN11 PTPN2 PTPRB PTPRC PTPRD PTPRF PTPRG PTPRN PTPRN2 PTPRQ PTPRR PTPRS PTPRT PXDNL R3HDM1 RAB11FIP1 RAB40B RAB8B RABGEF1 RAD50 RAD54B RAG2 RAI1 RAI14 RAI2 RALGAPA1 RAN RAP1GAP2 RAPGEF3 RASAL1 RAVER2 RB1 RBBP8NL RBFOX2 RBFOX3 RBM10 RBM19 RBM22 RBM23 RBM4 RBM5 RBM6 RBPMS2 RCCD1 RCOR3 RDX REEP5 REG3A REL RELA REPS2 REV3L RFC3 RGL2 RGPD2 RGPD4 RGS12 RGS14 RGS21 RGS6 RHBDD1 RHBDD3 RHBDL2 RHOBTB1 RHOD RHPN1 RICTOR RIGI RINL RINT1 RIOX1 RIPK4 RLN3 RMI1 RMI2 RNASEH1 RNF10 RNF20 RNF213 RNF214 RNF32 RNF40 RNF44 RNLS ROBO4 ROR1 RP1L1 RPAP1 RPAP2 RPE RPF1 RPGRIP1L RPH3A RPL34 RPS4X RPS6KA3 RRM1 RSPO1 RSRP1 RSU1 RTEL1 RTKN2 RTL4 RTP2 RUBCN RUBCNL RUFY3 RUNX1T1 RUSC2 RYR1 RYR2 RYR3 SACK1C SACK1D SALL3 SALL4 SAMD4B SAMHD1 SANBR SAP30BP SARAF SARDH SBF1 SBNO1 SCAF11 SCAPER SCARF2 SCG5 SCN11A SCN9A SCNN1B SDAD1 SDHA SEC24D SECISBP2 SECTM1 SEH1L SELENOV SEMA6D SENP1 SERINC3 SERTAD4 SERTM1 SETD1A SETD2 SEZ6L SF1 SF3B1 SF3B2 SFMBT1 SFTPC SFXN5 SGCA SH2D4A SH2D4B SH3PXD2A SH3PXD2B SHANK1 SHANK2 SHANK3 SHCBP1 SHLD1 SHPRH SHROOM4 SIGLEC11 SIRT2 SKAP2 SKIL SLC13A4 SLC16A1 SLC16A10 SLC17A4 SLC19A1 SLC1A6 SLC22A9 SLC23A2 SLC24A1 SLC24A4 SLC25A29 SLC26A1 SLC26A5 SLC26A9 SLC27A4 SLC30A7 SLC32A1 SLC34A2 SLC35F2 SLC38A11 SLC39A13 SLC44A3 SLC44A5 SLC49A4 SLC4A1AP SLC4A4 SLC4A5 SLC60A2 SLC67A2 SLC6A8 SLC71A1 SLC71A2 SLC7A3 SLC7A6 SLC8A2 SLC9A8 SLC9B1 SLC9C2 SLCO1A2 SLCO4C1 SLF1 SLMAP SLPI SLU7 SMAD3 SMAD4 SMARCA4 SMARCB1 SMARCD2 SMC1B SMC5 SMG5 SMIM13 SMIM14 SMN1 SMU1 SMURF2 SMYD4 SNAPC4 SNCB SNRNP27 SNX17 SNX24 SON SORBS1 SORT1 SOX3 SP1 SPACDR SPAG11B SPAG17 SPARCL1 SPART SPATA20 SPATS2 SPATS2L SPC24 SPCS3 SPDYA SPDYE5 SPEG SPG11 SPHKAP SPINDOC SPO11 SPOCK1 SPPL3 SPSB4 SPTB SPTBN1 SPTBN4 SPTBN5 SRCIN1 SRD5A1 SRM SRPK2 SRRM1 SRSF7 SSH3 ST3GAL3 ST6GAL2 STAC STARD6 STAT2 STAT3 STAT5A STEEP1 STIL STIM1 STING1 STK11 STK24 STK32B STK36 STK4 STK40 STMN1 STOML1 STON2 STRN SUGCT SUGT1 SULT1A4 SULT6B1 SUPT6H SURF4 SV2C SWT1 SYAP1 SYCE1 SYCP2L SYNE1 SYNE2 SYT17 SYTL3 SYTL4 SZT2 TACC2 TAOK3 TAX1BP1 TBC1D12 TBC1D13 TBCD TBKBP1 TBX10 TBX15 TBX20 TBX5 TCAF1 TCEAL3 TCF20 TCP11L1 TDRD7 TEAD1 TEAD2 TET3 TEX13C TEX264 TEX30 TEX55 TF TFAP2B TFDP2 TFEB TGM4 THADA THBD THEMIS THUMPD2 TIA1 TICRR TIGD5 TIMM21 TIMM23B TJP3 TLCD2 TLE1 TM4SF19 TMEM107 TMEM114 TMEM121 TMEM131 TMEM143 TMEM169 TMEM170A TMEM179 TMEM234 TMEM260 TMEM44 TMEM50A TMEM53 TMEM67 TMEM88 TMEM8B TMF1 TMPRSS11A TNC TNFRSF1B TNFRSF25 TNFRSF8 TNIK TNK2 TNKS TNN TNNT3 TNRC18 TNS3 TNS4 TNXB TOPBP1 TP53 TP53BP2 TPO TPST1 TPTE TRA TRAPPC10 TRIM33 TRIM34 TRIM44 TRIM49 TRIO TRIOBP TRMT1 TRMU TRPC5 TRPS1 TRRAP TSC1 TSGA10 TSHZ2 TSNAXIP1 TSPY2 TSPYL2 TSR1 TTC13 TTC28 TTC39B TTLL10 TTLL2 TTLL4 TTLL5 TTLL6 TTN TTPA TTYH2 TUBGCP4 TULP2 TYK2 TZMP1 U2AF2 UBA1 UBAP2 UBAP2L UBB UBE2A UBR4 UBTF UHRF1 ULK1 ULK4 UNC45B UNC93A UPK3B UQCC1 UQCC6 UROC1 USF2 USF3 USP15 USP17L22 USP17L7 USP28 USP32 USP40 USP45 USP6 USP7 USP9X UTP14A UTP15 UTS2B VAV1 VBP1 VCX3B VGLL4 VIL1 VPS13A VPS13B VPS18 VPS25 VPS26A VPS37A VPS41 VPS4A VPS50 VPS51 VPS9D1 VRTN VSTM2L VWA5B2 VWA7 VWA8 WASF1 WASF3 WASHC3 WASHC5 WDFY4 WDR26 WDR35 WDR49 WDR59 WIPF3 WNK3 WNT3A WRAP53 WRNIP1 WWC3 XDH XKR3 XPC XXYLT1 ZAN ZBTB38 ZBTB4 ZBTB48 ZBTB7C ZC3H15 ZC3HAV1 ZCCHC17 ZDHHC11 ZEB1 ZFAT ZFHX4 ZFP30 ZFP37 ZFP62 ZFP69 ZFPM1 ZFYVE9 ZGRF1 ZMYM3 ZMYND12 ZNF107 ZNF136 ZNF148 ZNF182 ZNF184 ZNF195 ZNF208 ZNF213 ZNF273 ZNF28 ZNF280A ZNF33A ZNF33B ZNF341 ZNF354A ZNF37A ZNF410 ZNF430 ZNF431 ZNF442 ZNF445 ZNF462 ZNF48 ZNF480 ZNF492 ZNF493 ZNF500 ZNF526 ZNF541 ZNF564 ZNF587 ZNF589 ZNF595 ZNF596 ZNF600 ZNF610 ZNF618 ZNF626 ZNF628 ZNF670 ZNF674 ZNF677 ZNF679 ZNF681 ZNF696 ZNF7 ZNF71 ZNF727 ZNF729 ZNF732 ZNF735 ZNF736 ZNF761 ZNF773 ZNF789 ZNF791 ZNF793 ZNF81 ZNF837 ZNF90 ZNF98 ZNF99 ZRSR2 ZSCAN30

Column: DataSheet_6.xlsx-N_dndscv-gene_name
Caption: Click here for additional data file
Genes (72): ADD2 AEBP1 ALPK1 ANKRD36C ARHGAP4 ARHGEF11 ASAH2 BTBD8 C2orf78 CHCHD10 CIT CNGB1 COL18A1 COL4A2 COX7A2 DCAF15 DDTL DNHD1 DPY30 EOLA2 FGFR1 FOXD4L3 H4C16 HIC2 HOXB1 HOXB2 KCNH4 KLHL2 KRAS KRTAP10-6 KRTAP10-7 MAD1L1 MAP1S MED15 MRPS35 MUC22 NALF1 NANOGNB NASP NLRP14 NT5C2 NTAQ1 OR6C76 PABPC4 PABPC5 PCDHA5 PGAP4 PLB1 PTPRG RGS21 RNF44 SAMHD1 SH2D4B SLC1A6 SLC38A11 SPO11 STK11 TEX55 THEMIS TNK2 TP53 TRIM34 TRIM6-TRIM34 U2AF2 UBE2A VPS26A VRTN VWA7 ZBTB7C ZNF410 ZNF628 ZNF71

Column: DataSheet_6.xlsx-S_dndscv-gene_name
Caption: Click here for additional data file
Genes (43): ADARB1 ANKRD20A1 ANKRD62 ARID1A ARID1B ATXN2 BBOX1 C6orf136 C9orf40 CD1B CEP164 CIMIP2B CIMIP6 CNOT3 CSMD2 CYP2D6 DDX25 DPPA4 ECEL1 GPI HRG KCTD7 MEAF6 MED12L MTMR10 MTMR4 MXRA5 MYB MYO1G NKIRAS1 PPIA PTPRN PXDNL RAPGEF3 RBM22 RUNX1T1 SMIM14 SPC24 STAT2 TMEM234 WDR49 ZBTB48 ZNF354A

Column: DataSheet_5.xlsx-All_final_xls_sed-NAME
Caption: Click here for additional data file
Genes (630): A2M AAAS ABCB1 ABCC2 ACAN ACTR10 ADAMTS17 ADAMTS19 ADAMTS20 ADAMTSL1 ADAMTSL3 ADAT2 ADRA2B AFF1 AIMP1 AKR1B10 ALOX15 AMH AMPD3 ANK1 APBB1IP APOBEC2 APOH AQR ARAP1 ARHGAP10 ARHGAP17 ARHGAP22 ARHGAP5 ARHGAP9 ARHGEF19 ARHGEF38 ARHGEF4 ARHGEF40 ARID1A ARL2 ARPC1B ASB1 ASB17 ASB18 ASXL1 ASXL2 ATAD2 ATG2B ATG4C ATG9B ATP11A ATP5MC3 ATP6V1D ATRX AURKA AXIN1 B3GLCT B4GALT3 BCAR1 BCL11A BCL2L10 BCL2L13 BDKRB2 BDP1 BECN1 BIRC6 BLK BMS1 BORA BRPF3 BTN3A3 BTRC BUB3 C4A C9 CACNA1H CACNA1S CACNG8 CASC3 CBLC CCKAR CCNB1 CD1A CD207 CD58 CD93 CD99L2 CDC23 CDC25B CDC27 CDH4 CDK19 CDK5RAP2 CEACAM5 CENPE CEP135 CERK CES1 CETN2 CFD CHD8 CHD9 CHEK1 CLDN17 CLEC1B CLEC2B CNGA1 CNGB1 CNTN5 COG5 COL6A3 COMP CPEB1 CPPED1 CR1 CRACR2A CSE1L CSTF3 CTSF CTSK CUL2 CUL7 CX3CR1 CYB5R1 CYP26C1 CYTH3 DAAM1 DACH1 DACT1 DAG1 DAPK2 DCAF13 DDX1 DDX11 DERL3 DFFB DIO3 DNA2 DNAH10 DNAH12 DNAH14 DNAH3 DNAH5 DNAH6 DNAH7 DNAH9 DNAI1 DNER DOCK2 DOCK4 DOCK6 DSP EEF1AKMT1 EEF2K EIF3A ELOA ELOA2 ENG ENO3 EP400 EPHA7 EPHB1 EPHB3 EPX ERBIN ERCC6L EVPL EXOSC3 EXOSC6 EXOSC9 EYA2 F13A1 F5 F8 FANCD2 FBXL19 FBXO11 FBXW12 FCAR FGD3 FGF18 FGFR4 FILIP1 FKBP6 FMOD FOXA1 FOXA2 GALNT5 GALNT9 GALNTL5 GAR1 GBP3 GCA GCNT1 GEMIN2 GGA1 GGT1 GHR GINS1 GOLPH3 GPAA1 GPBAR1 GPLD1 GPR31 GPR75 GPSM1 GRB14 GRB7 GRK1 GRK5 GRM1 GSN GSTO1 GTF2I GTF2IRD1 GUCY1B1 GUCY2C GUCY2F H1-2 H1-3 H2BC26 H3C1 HAP1 HCK HDAC5 HIC1 HJV HLA-A HLA-DRB1 HNRNPR HOXA1 HOXA10 HOXD8 HSD17B6 HSPA14 HUS1 HUWE1 ICE2 ID3 IFT172 IGF2BP1 IGF2BP3 IKBKG IL17RE IL18BP IL4R IL7R ILK ING1 INTS12 INTS2 IQGAP1 IQGAP2 IRS2 ITGA2 ITGAX ITGB5 JAG2 JUND KCNMB1 KCTD1 KDR KIF15 KIF16B KIF18A KIF21A KIF26A KIF3A KIF4B KIF6 KIF7 KIF9 KIR3DL2 KL KLB KLC2 KLF2 KLHL3 KLK1 KLRC2 KNTC1 KRR1 KRT1 KRT16 KRT28 KRT31 KRT4 KRT5 KRT9 KRTAP13-1 KRTAP4-4 LAMA2 LAMA3 LCN2 LEO1 LMAN2L LONRF2 LPIN3 LY86 MACF1 MAFA MAFK MAGI2 MALT1 MAML3 MAMLD1 MAN1A2 MAN2A1 MAP3K12 MAP3K13 MAPK8IP3 MAPKAP1 MCF2 MCF2L MCM6 MCM8 MECOM MED13 MED18 MERTK METTL14 MEX3C MICAL3 MIS18BP1 MITF MKLN1 MLF1 MMACHC MMADHC MMUT MORF4L1 MOV10L1 MPG MSLN MST1R MTMR1 MTR MUC12 MUC16 MUC17 MUC19 MUC2 MUC21 MUC3A MUC4 MUC5AC MUC5B MVP MYH14 MYLK MYO9A MYSM1 NAPB NCOA6 NDUFB7 NDUFV1 NECTIN2 NFIX NFKB1 NKD2 NLRC5 NMT2 NOD2 NOP2 NOS3 NOTCH1 NOTCH4 NPAT NR2C2AP NR2E3 NSMCE2 NUAK2 NUP133 NUP210 NUP54 OBSCN OR10J1 OR10P1 OR10Z1 OR13G1 OR1N1 OR2T3 OR2T35 OR4C11 OR4C3 OR4K1 OR51G2 OR51S1 OR52E2 OR52K1 OR56A3 OR56A5 OR5AR1 OR5D14 OR5H1 OR5H14 OR6N1 ORC2 P4HB PAFAH2 PALB2 PAPPA2 PARD6B PATJ PCK2 PDE11A PDE1C PDE5A PDE6A PDE6B PDX1 PER1 PFKFB4 PFKL PGK1 PHAX PIAS3 PIAS4 PIGA PIK3CB PKLR PLEC PLIN1 PLIN3 PLK4 PLXNA1 POLE2 POLQ POLR1A POLR3G POM121 PPP1CC PPP1R12B PPP1R13B PPP2R1B PRCP PROS1 PSMB4 PSMB7 PSMF1 PTCH1 PTPRF QPCT RAB12 RAB38 RABGGTA RANGAP1 RASA1 RB1CC1 RBMX RDH12 RECK REV1 RFC1 RGS14 RGS21 RHBDD3 RHOT1 RLN2 RNASEL RNF122 RNF126 RNF186 RNF213 ROCK1 ROCK2 RPL22L1 RPP38 RPRD2 RRM2B RRN3 RWDD3 RXRB RYR1 RYR2 RYR3 S100A6 S1PR3 SALL4 SCFD1 SCMH1 SCUBE2 SDC1 SDR16C5 SESN1 SF3B1 SH2B2 SH3KBP1 SIGLEC7 SIK1 SKIC2 SLBP SLC15A3 SLC20A2 SLC22A12 SLC22A13 SLC22A16 SLC24A4 SLC26A1 SLC26A4 SLC2A13 SLC2A7 SLC2A8 SLC39A3 SLC3A1 SLC47A2 SLC4A8 SLC5A2 SLC6A15 SLC6A18 SLC8A3 SLC9A6 SLC9A9 SLC9C1 SLCO1A2 SMPD1 SNRPC SORBS1 SOX6 SP100 SPAG9 SPTA1 SPTBN2 SREBF1 SRI SRP68 SS18 SSTR4 SSTR5 ST6GAL2 STAG2 STAP2 STK11IP SUGCT SUPT3H SVIP SYNE1 SYNE2 TACC3 TAF11 TAF7 TAOK1 TAOK2 TAS2R10 TCHH TEP1 TEX15 TFE3 TFRC TGFBI TGFBR2 TIGAR TJP1 TKFC TLN2 TLR4 TMED5 TMX3 TNR TNS1 TNS3 TNXB TOM1 TOMM22 TP53INP1 TPP2 TPRKB TPX2 TREML1 TRIM11 TRIM17 TRNT1 TTC28 TTN TUBA3C TUBA3E TUBB1 TXNRD2 UBA1 UBA7 UBE2Q2 UBE4B USO1 USP17L3 USP17L8 USP24 USP33 USP37 USP9X VAV2 VAV3 VDAC3 VPS13B VPS37C VPS45 WAPL WASF3 WIPF3 WNT11 WNT8B WRN XDH XPO1 XPO5 ZCRB1 ZFHX3 ZFPM1 ZIC2 ZIK1 ZNF16 ZNF169 ZNF18 ZNF212 ZNF221 ZNF233 ZNF24 ZNF268 ZNF285 ZNF335 ZNF443 ZNF445 ZNF484 ZNF492 ZNF528 ZNF559 ZNF560 ZNF577 ZNF597 ZNF638 ZNF682 ZNF713 ZNF730 ZNF799 ZW10

Column: fonc-11-697308.nxml--geneName
Caption: protein-protein interactions, a pathway-based protein-protein interaction (PPI) network was constructed with the RI-related genes (**Table 3**)  RI Related Pathways of Somatic Mutation Related GenesSMAD3/SMAD4/STK11MAD1L1/SMAD3/SMAD4SMAD3/SMAD4ARHGEF11/ARHGEF12/CRKL/SMAD3/SMAD4GNEBARD1CUL4ACASP10CRKLIMPA1NUDT7STK11RYR2PBX1ACKR3ARID1B
Genes (12): ACKR3 ARID1B BARD1 CASP10 CRKL CUL4A GNE IMPA1 NUDT7 PBX1 RYR2 STK11

Column: DataSheet_4.xlsx-N_vs_S_DE_list_KEGGenrich-geneID; DataSheet_4.xlsx-N_vs_S_DE_list_KEGGenrich-geneName
Caption: Click here for additional data file
Genes (29): ACKR3 ARHGEF11 ARHGEF12 ARID1B BARD1 CASP10 CDH4 CRKL CUL4A DDC DNAL1 DNMT3B F5 GNE H4C16 IMPA1 ISY1 NUDT7 OGDH OR10K1 PABPC5 PBX1 RYR2 SCN9A SEC24D SLC19A1 SMAD3 STK11 ZNF37A
